Paper: PMC6657837
Gene lists read by software from the paper's tables and supplementary files (Rummagene). Names were converted to human gene symbols, whatever the organism studied; row order is not kept.

Column: pone.0219597.s001.docx-0-Genes
Caption: corrected p < 0.05. Target genes resulted grouped into functional categories (KEGG_pathways and GOterm, **S1 Table**)  Mirna and gene profiling with software TarBase.miRNAs and their target genes expressed by the cells or released in the supernatants of LC212 and LC31 cell lines.(DOCX)  Click here for additional data file
Genes (18): CCNE2, CCNG1, CDK4, E2F1, E2F2, EGFR, ERBB2, FAS, MYC, PIK3R1, STAT3, TCF7L1, TGFBR1, TGFBR2, TP53, TSC1, VEGFA, WEE1

Column: pone.0219597.s001.docx-0-Genes_1
Genes (19): APAF1, APC, BID, CDK4, CDK6, CDKN1A, ERBB2, ITGB8, MYC, PTEN, SERPINB5, SMC1A, TCF4, TCF7L1, TLR4, TTK, VCL, WNT1, WNT5A

Column: pone.0219597.s001.docx-0-Genes_2
Genes (16): APPL1, BCL2, BID, CCND1, CCNE1, CDC42, CDK4, CDK6, CHEK1, CHUK, EGFR, PFKFB2, PIK3R1, PLD1, SGK3, TGFB2

Column: pone.0219597.s001.docx-0-Genes_3
Genes (14): CCND1, CCNE1, CCNE2, CDKN1A, COL5A2, E2F2, EGFR, EP300, MKNK2, MSH6, MYC, PTK2, SKP2, THBS1

Column: pone.0219597.s001.docx-0-Genes_4
Genes (19): BRCA1, CCNE2, CDC14A, CDK6, CDKN1A, EP300, FAS, GNB4, MCL1, MMP9, MSH2, NECTIN1, PDGFD, PIK3R1, PTEN, SESN1, TGFB2, TLR4, VEGFA

Column: pone.0219597.s001.docx-0-Genes_5
Genes (13): BCL2, CCND1, CCNE1, CDC25A, CDKN1A, CHEK1, FN1, MDM4, PDHA2, PTEN, SKP2, STAG2, VEGFA

Column: pone.0219597.s001.docx-1-Genes
Genes (23): ARNT, CCNG1, CDK4, CDK7, CRKL, DBF4, E2F1, E2F2, ERBB2, HMGA2, IL6, ITGB8, KLF3, LTBR, MYB, NRAS, SERPINB5, SMC1A, STAT3, TGFBR1, TP53, TRAF1, TSC1

Column: pone.0219597.s001.docx-1-Genes_1
Genes (22): APAF1, APC, ARNT, BCL2, BMP2K, CCNA2, CCNE1, CDK2, CDK4, CDKN1B, CDKN2B, E2F2, EGFR, HOXA9, TCF7L1, TGFBR2, THBS1, TLR4, TRAF1, WNT1, WNT10B, WNT5A

Column: pone.0219597.s001.docx-1-Genes_2
Genes (21): APPL1, BID, BRCA1, CCND1, CDK6, CDKN1A, CDKN1B, EGFR, FZD10, HIF1A, IFNGR1, MCM5, MEIS1, MITF, MSH6, MYC, PDHA2, PTK2, REL, RPS6KB2, STAG2

Column: pone.0219597.s001.docx-1-Genes_3
Genes (20): CCND1, CCNE1, CDK6, CDKN1A, EGLN3, EIF4E2, EP300, FAS, LAMC1, MMP9, MSH2, MYC, NFKB2, PDGFD, PIK3R1, PTEN, SESN1, SKP2, SLC45A3, THBS1

Column: pone.0219597.s001.docx-1-Genes_4
Genes (16): BIRC3, CCNE1, CDC23, CDK2, CDKN1A, FN1, FOXO1, IL6, MDM4, MKNK2, PFKFB2, PTEN, TGFB2, TP53, TTK, VEGFA

Column: pone.0219597.s001.docx-1-Genes_5
Genes (20): BID, CDC25A, CDK6, CDKN1A, CDKN2B, COL5A2, EP300, FAS, FOXO1, GNB4, HIF1A, IL6, IL6R, MYC, PDHB, PLD1, RPS6KB1, SKP2, TCF4, TGFB2

Column: pone.0219597.s001.docx-2-Genes
Genes (15): CDC37, CDK2, CDK4, CDK6, CDKN2A, FAS, FLT1, GSK3B, KRAS, MDM2, MSH6, NKX3-1, PKN2, SMAD1, SMAD2

Column: pone.0219597.s001.docx-2-Genes_1
Genes (15): APC, BAX, CDK4, CDK6, CDKN1A, CTNNA1, E2F2, ITGB4, KRAS, MCL1, NFKB1, PDK1, SMAD4, STAT3, THBS1

Column: pone.0219597.s001.docx-2-Genes_2
Genes (12): CDK2, CDK4, CDK6, CDKN2A, COL4A2, MDM2, NFKB1, RHEB, SMAD3, VEGFA, WNT5A, YWHAZ

Column: pone.0219597.s001.docx-2-Genes_3
Genes (14): CDC25A, CDKN1A, CSF1R, E2F2, ETS1, FAS, ITGB5, MSH2, PCK2, RAC1, RHOA, SMAD3, SPI1, THBS1

Column: pone.0219597.s001.docx-2-Genes_4
Genes (14): CDK4, CDKN1A, EGFR, FGF2, FGF7, FOXO3, MLH1, PAK1, PRKDC, RAC1, RHOA, SMAD3, SMAD4, STAG2

Column: pone.0219597.s001.docx-2-Genes_5
Genes (15): BBC3, COL4A2, CTNNB1, EGFR, EIF4E2, FGF2, GNB4, IL6R, JUP, PLK1, PPP2R2A, SMAD2, SMAD4, SMAD5, WEE1

Column: pone.0219597.s001.docx-3-Genes
Genes (15): CDK2, CTNND1, FGF2, GSK3B, PCK2, PKN2, RHEB, SMAD1, SMAD2, SMAD4, SPI1, TP73, WNT5A, YES1, YWHAZ

Column: pone.0219597.s001.docx-3-Genes_1
Genes (11): BBC3, CDK4, CSF1R, CTNNB1, ITGB5, NFKB1, NKX3-1, RAC1, SMAD2, STAT3, THBS1

Column: pone.0219597.s001.docx-3-Genes_2
Genes (11): CDK4, COL4A2, CTNNA1, E2F1, ETS1, FGF7, ITGB4, MSH6, RHOA, SMAD2, SMAD3

Column: pone.0219597.s001.docx-3-Genes_3
Genes (12): CDKN2A, CSF1R, CTNNA1, E2F2, EGFR, GNB4, NFKB1, PPP2R2A, PTPRJ, RHOA, SMAD3, THBS1

Column: pone.0219597.s001.docx-3-Genes_4
Genes (11): CHUK, COL4A2, EIF4E2, FGF7, FLT1, KRAS, MCL1, MLH1, RAC1, RHOA, SMAD4

Column: pone.0219597.s001.docx-3-Genes_5
Genes (11): APC, CDK2, EGFR, FGF2, FOXO3, JUP, MSH2, PDK1, SMAD5, SSX2IP, TJP1

Column: pone.0219597.s002.docx-0-Genes
Caption: 0.05. Target genes resulted grouped into functional categories (KEGG_pathways and GOterm, S1 Table and **S2 Table**)  Gene Ontology of miRNA target genes.miRNA target genes expressed by the cells or released in the supernatants of LC212 and LC31 cell lines.(DOCX)  Click here for additional data file
Genes (16): APC, BRCA1, CCND1, CCNE1, CDK2, CDKN1A, E2F1, EGFR, EP300, HIF1A, PLD1, STAT3, TGFB2, THBS1, TRAF1, TSC1

Column: pone.0219597.s002.docx-0-Genes_1
Genes (18): BCL2, BID, CCND1, CDC25A, CDKN1B, CDKN2B, E2F2, EGFR, ERBB2, IL6, MITF, MYC, PIK3R1, PLD1, PTEN, STAT3, TRAF1, VEGFA

Column: pone.0219597.s002.docx-0-Genes_2
Genes (24): APC, ARNT, BCL2, BID, CCNA2, CCNE1, CDK2, CDK6, CDKN1A, CDKN2B, DBF4, E2F2, HIF1A, IL6, MMP9, MSH2, MSH6, PFKFB2, PIK3R1, PLD1, TGFB2, TGFBR1, TTK, VEGFA

Column: pone.0219597.s002.docx-0-Genes_3
Genes (20): APAF1, APC, BCL2, CCND1, CCNE1, CDK6, CDKN1B, DBF4, E2F2, EP300, ERBB2, FOXO1, HIF1A, IL6, MMP9, MSH2, TGFB2, TGFBR1, THBS1, TP53

Column: pone.0219597.s002.docx-0-Genes_4
Genes (18): CCND1, CDC23, CDKN1A, CDKN2B, ERBB2, FAS, IL6, MITF, MMP9, MYC, PTEN, SGK3, SKP2, TGFBR1, THBS1, TLR4, TP53, VEGFA

Column: pone.0219597.s002.docx-0-Genes_5
Genes (19): ARNT, BCL2, CCND1, CDC23, CDKN1A, EP300, FOXO1, LTBR, MDM4, MSH2, PIK3R1, PTEN, RPS6KB1, RPS6KB2, TCF7L1, TGFBR1, TGFBR2, TP53, TSC1

Column: pone.0219597.s002.docx-0-Genes_6
Genes (16): BCL2, CDKN1B, EP300, FOXO1, HIF1A, IL6R, MSH2, PIK3R1, SMC1A, TGFB2, TGFBR1, THBS1, TLR4, TP53, TTK, VEGFA

Column: pone.0219597.s002.docx-0-Genes_7
Genes (16): ARNT, CCNA2, CDC23, CDK6, CDK7, CDKN2B, EGLN3, HOXA9, MYC, PDGFD, PTEN, RPS6KB1, TGFB2, TLR4, TP53, TSC1

Column: pone.0219597.s002.docx-0-Genes_8
Genes (15): APC, BCL2, CCNE1, CDK4, CDK6, CDK7, IL6R, MYC, NFKB2, SKP2, STAG2, TCF4, TGFB2, THBS1, TP53

Column: pone.0219597.s002.docx-0-Genes_9
Genes (15): APC, APPL1, BCL2, BIRC3, CCNG1, CDK2, CDK4, CDK7, GNB4, HIF1A, IL6R, MYC, SMC1A, THBS1, WNT1

Column: pone.0219597.s002.docx-0-Genes_10
Genes (12): APC, APPL1, BIRC3, CCNA2, CCNG1, CDK4, CDKN1B, FAS, HMGA2, MYC, PTEN, REL

Column: pone.0219597.s002.docx-0-Genes_11
Genes (9): BCL2, BRCA1, CCNA2, CCNG1, CDC25A, MCM5, PIK3R1, PTEN, THBS1

Column: pone.0219597.s002.docx-0-Genes_12
Genes (11): APC, BRCA1, CDC25A, CDK2, MYC, NRAS, PIK3R1, PTEN, TCF4, TGFB2, VEGFA

Column: pone.0219597.s002.docx-1-Genes
Genes (16): APC, BRCA1, CCND1, CCNE1, CDC25A, CDC42, E2F1, E2F2, EGFR, FAS, IL6, MCL1, PLD1, PTK2, TGFBR2, TSC1

Column: pone.0219597.s002.docx-1-Genes_1
Genes (15): BCL2, BID, CCND1, CDC14A, CDKN1A, EGFR, ERBB2, IL6, MSH2, PLD1, TGFB2, THBS1, TP53, TSC1, WEE1

Column: pone.0219597.s002.docx-1-Genes_2
Genes (17): BCL2, CCND1, CDK6, CDKN1A, E2F2, EP300, IL6, MMP9, MSH6, MYC, PFKFB2, PTEN, SGK3, TGFB2, TGFBR1, TTK, VEGFA

Column: pone.0219597.s002.docx-1-Genes_3
Genes (15): BCL2, CDK6, CHEK1, EP300, ERBB2, IL6, MDM4, MMP9, MSH2, PTK2, STAT3, TGFBR2, THBS1, TLR4, TSC1

Column: pone.0219597.s002.docx-1-Genes_4
Genes (15): APPL1, BCL2, CCND1, CCNG1, ERBB2, MCL1, MSH2, PTEN, SGK3, SMC1A, TGFB2, TGFBR1, THBS1, TP53, VEGFA

Column: pone.0219597.s002.docx-1-Genes_5
Genes (18): APAF1, APC, BCL2, BRCA1, COL5A2, ERBB2, MCL1, MSH2, PDGFD, PIK3R1, PTEN, SESN1, SKP2, TGFB2, TGFBR1, TGFBR2, TTK, VCL

Column: pone.0219597.s002.docx-1-Genes_6
Genes (15): BCL2, CCNE1, CDK6, FAS, MSH2, PIK3R1, STAT3, TGFB2, TGFBR2, THBS1, TLR4, TP53, TTK, VEGFA, WNT1

Column: pone.0219597.s002.docx-1-Genes_7
Genes (14): APC, BCL2, CCNE2, CDK4, CDKN1A, CHEK1, CHUK, MKNK2, MMP9, PTEN, PTK2, TGFB2, TGFBR2, THBS1

Column: pone.0219597.s002.docx-1-Genes_8
Genes (16): APC, APPL1, BRCA1, CCND1, CCNE1, CCNE2, ERBB2, FAS, MYC, NECTIN1, PIK3R1, THBS1, TLR4, TP53, TSC1, TTK

Column: pone.0219597.s002.docx-1-Genes_9
Genes (11): APC, BCL2, BRCA1, CCNG1, CDK6, EP300, PTEN, SERPINB5, TGFB2, TGFBR1, THBS1

Column: pone.0219597.s002.docx-1-Genes_10
Genes (11): APC, BCL2, CDC25A, CHEK1, MDM4, MYC, PTEN, STAT3, THBS1, TP53, TSC1

Column: pone.0219597.s002.docx-1-Genes_11
Genes (10): APAF1, APC, CDC25A, CDK4, GNB4, MYC, PIK3R1, SKP2, THBS1, WEE1

Column: pone.0219597.s002.docx-1-Genes_12
Genes (10): APC, CDKN1A, EGFR, FN1, IL6, MDM4, PTEN, STAG2, TGFB2, TLR4

Column: pone.0219597.s002.docx-2-Genes
Genes (7): BBC3, EGFR, FGF2, GSK3B, IL6, MSH6, PTPRJ

Column: pone.0219597.s002.docx-2-Genes_1
Genes (13): APC, BBC3, ETS1, FGF7, HIF1A, IL6, MSH2, MSH6, PDK1, RAC1, SMAD3, SMAD5, YWHAZ

Column: pone.0219597.s002.docx-2-Genes_2
Genes (9): ETS1, FLT1, GSK3B, IL6, PKN2, RHOA, SMAD2, SMAD4, YWHAZ

Column: pone.0219597.s002.docx-2-Genes_3
Genes (10): GSK3B, HIF1A, IL6, MCL1, RAC1, SMAD1, SMAD2, SMAD3, SMAD4, SPI1

Column: pone.0219597.s002.docx-2-Genes_4
Genes (9): CDK4, ETS1, FGF2, MCL1, MSH2, NFKB1, RAC1, RHOA, SMAD3

Column: pone.0219597.s002.docx-2-Genes_5
Genes (9): APC, CDK2, MLH1, MSH2, NFKB1, RHOA, SMAD2, SMAD3, THBS1

Column: pone.0219597.s002.docx-2-Genes_6
Genes (9): CTNNB1, FGF2, FOXO3, GSK3B, MLH1, SMAD1, SMAD2, SMAD3, THBS1

Column: pone.0219597.s002.docx-2-Genes_7
Genes (7): APC, CDKN2A, CTNNB1, FGF2, SMAD1, SMAD3, YES1

Column: pone.0219597.s002.docx-2-Genes_8
Genes (5): APC, CTNNB1, HIF1A, NFKB1, THBS1

Column: pone.0219597.s002.docx-3-Genes
Genes (8): APC, EGFR, FAS, GSK3B, PLK1, SMAD5, THBS1, YWHAZ

Column: pone.0219597.s002.docx-3-Genes_1
Genes (9): EGFR, FGF2, FLT1, GSK3B, MCL1, MSH6, RAC1, SMAD4, THBS1

Column: pone.0219597.s002.docx-3-Genes_2
Genes (10): APC, HIF1A, MDM2, MLH1, MSH2, MSH6, NFKB1, PPP2R2A, RHOA, SMAD3

Column: pone.0219597.s002.docx-3-Genes_3
Genes (9): ETS1, IL6R, MLH1, MSH2, NFKB1, PRKDC, SMAD3, SMAD4, THBS1

Column: pone.0219597.s002.docx-3-Genes_4
Genes (7): CDK4, NFKB1, PRKDC, SMAD2, SMAD3, STAG2, VEGFA

Column: pone.0219597.s002.docx-3-Genes_5
Genes (7): APC, CDK6, CDKN2A, FOXO3, IL6R, SMAD2, SMAD3

Column: pone.0219597.s002.docx-3-Genes_6
Genes (7): CDK4, CDKN1A, CDKN2A, FOXO3, IL6R, PLK1, SMAD1

Column: pone.0219597.s002.docx-3-Genes_7
Genes (7): APC, BAX, BBC3, KRAS, SMAD1, THBS1, WEE1

Column: pone.0219597.s002.docx-3-Genes_8
Genes (7): CDC25A, CTNNB1, ETS1, FGF2, MDM2, RAC1, STAT3

Column: pone.0219597.s002.docx-3-Genes_9
Genes (7): APC, BAX, CDK2, CTNNB1, HIF1A, PAK1, RHOA

Column: pone.0219597.s002.docx-3-Genes_10
Genes (6): CDKN1A, CTNNB1, ETS1, FAS, GSK3B, THBS1

Column: pone.0219597.s002.docx-3-Genes_11
Genes (6): BAX, CDKN1A, FGF2, KRAS, THBS1, VEGFA

Column: pone.0219597.s002.docx-3-Genes_12
Genes (5): CDKN2A, EIF4E2, FGF2, GNB4, RHOA
